Paper: PMC8642772
Source: Rummagene, which extracts columns of genes from supplementary tables. Genes are given as human symbols even where the study used another organism, and not in the table's order.

Column: 12935_2021_Article_2319.nxml--id
Caption: X2 test p-value less than 0.05 was selected. It is validated that 18 DEGs (EIF**3**)  prognostic related gene sorted by multivariate cox regressionEIF3CWDR43PRPF40BRBM38EEF1DCTU1RNASEH2AHENMT1ZC3HAV1LNUFIP1
Genes (10): CTU1, EEF1D, EIF3C, HENMT1, NUFIP1, PRPF40B, RBM38, RNASEH2A, WDR43, ZC3HAV1L

Column: 12935_2021_2319_MOESM2_ESM.xls-Table_S2-Unnamed_1
Caption: R package. The activities of 13 immune-related pathways was evaluated in the same way [**2**]  Additional file 2: Table S2. The annotation of 16 immune cells and 13 functions in ssGSEA
Genes (28): B2M, BACH2, BTLA, CCL16, CCL17, CCL5, CD1A, CD2, CD4, CD40, CD83, CD8A, CLEC4C, CMA1, CXCL10, DDX4, EVI2B, GPR146, HLA-E, IDO1, IFNG, IL12RB2, ITM2C, KLRC1, PDCD1, PMCH, PRF1, VSIR

Column: 12935_2021_2319_MOESM2_ESM.xls-Table_S2-Unnamed_2
Caption: R package. The activities of 13 immune-related pathways was evaluated in the same way [**2**]  Additional file 2: Table S2. The annotation of 16 immune cells and 13 functions in ssGSEA
Genes (26): BANK1, CCL22, CD19, CD1E, CD226, CD274, CD38, CD58, CD68, CXCL13, CXCR3, GZMA, HLA-A, HSD17B11, IFIT1, KLRF1, LAG3, LAIR2, LAMP3, MS4A2, PLAT, SELP, TBX21, TMPRSS6, TPO, VSIR

Column: 12935_2021_2319_MOESM2_ESM.xls-Table_S2-Unnamed_3
Caption: R package. The activities of 13 immune-related pathways was evaluated in the same way [**2**]  Additional file 2: Table S2. The annotation of 16 immune cells and 13 functions in ssGSEA
Genes (23): AHR, BLK, CCL1, CCND1, CD160, CD209, CD27, CD70, CD8B, CLEC5A, CTLA4, CTSC, CXCR5, GZMB, HLA-C, IFIT2, KDM6B, LGALS9, SMAD2, TAP1, TGFBR2, THEMIS2, TPSAB1

Column: 12935_2021_2319_MOESM2_ESM.xls-Table_S2-Unnamed_4
Caption: R package. The activities of 13 immune-related pathways was evaluated in the same way [**2**]  Additional file 2: Table S2. The annotation of 16 immune cells and 13 functions in ssGSEA
Genes (18): BTLA, CCL13, CD244, CD28, CXCL10, CXCL2, CXCR6, CYBB, GLYR1, ICOSLG, IFIT3, IL3RA, LAPTM4B, LGMN, MEGF9, PDCD1LG2, STAT4, TNFRSF9

Column: 12935_2021_2319_MOESM2_ESM.xls-Table_S2-Unnamed_5
Caption: R package. The activities of 13 immune-related pathways was evaluated in the same way [**2**]  Additional file 2: Table S2. The annotation of 16 immune cells and 13 functions in ssGSEA
Genes (16): CCL14, CD274, CD38, CD40LG, CD79A, CXCL13, FUCA1, GATA3, HLA-DQB1, ICOS, IRF7, MNDA, NECTIN3, PLAUR, SLAMF1, TFRC

Column: 12935_2021_2319_MOESM2_ESM.xls-Table_S2-Unnamed_6
Caption: R package. The activities of 13 immune-related pathways was evaluated in the same way [**2**]  Additional file 2: Table S2. The annotation of 16 immune cells and 13 functions in ssGSEA
Genes (17): AIM2, CD79B, CD80, CTLA4, CXCL9, F5, GPNMB, HLA-DQB2, ICOS, IL12RB2, IL26, IRF8, ISG20, NLRP12, RNF145, TGFBR3, TNFSF14

Column: 12935_2021_2319_MOESM2_ESM.xls-Table_S2-Unnamed_7
Caption: R package. The activities of 13 immune-related pathways was evaluated in the same way [**2**]  Additional file 2: Table S2. The annotation of 16 immune cells and 13 functions in ssGSEA
Genes (16): FCRL1, GNLY, HAVCR2, HLA-DQA2, HS3ST2, IL11RA, LILRA4, LTA, MMP7, MX1, NETO2, PADI4, PDCD1LG2, SLAMF1, TIGIT, TNFSF15

Column: 12935_2021_2319_MOESM2_ESM.xls-Table_S2-Unnamed_8
Caption: R package. The activities of 13 immune-related pathways was evaluated in the same way [**2**]  Additional file 2: Table S2. The annotation of 16 immune cells and 13 functions in ssGSEA
Genes (16): ADAT2, CCL11, CSF2, FCRL3, GZMB, HLA-DQA1, ICAM1, KLRD1, LAG3, LGMN, MX2, PHEX, SELL, TIGIT, TNFRSF18, TNFSF18

Column: 12935_2021_2319_MOESM2_ESM.xls-Table_S2-Unnamed_9
Caption: R package. The activities of 13 immune-related pathways was evaluated in the same way [**2**]  Additional file 2: Table S2. The annotation of 16 immune cells and 13 functions in ssGSEA
Genes (15): CD70, CHST2, HLA-A, HVCN1, IFNG, IL4I1, IRF4, LAIR1, MMP9, MX2, PLD4, RSAD2, TNFRSF25, TNFSF4, TRANK1

Column: 12935_2021_2319_MOESM2_ESM.xls-Table_S2-Unnamed_10
Caption: R package. The activities of 13 immune-related pathways was evaluated in the same way [**2**]  Additional file 2: Table S2. The annotation of 16 immune cells and 13 functions in ssGSEA
Genes (14): CTLA4, CXCL9, HLA-DMA, IL12A, IL33, PRKCQ, PTCRA, RALGPS2, TIGIT, TM4SF19, TNFRSF4, TNFSF10, TNFSF8, TNFSF9

Column: 12935_2021_2319_MOESM2_ESM.xls-Table_S2-Unnamed_11
Caption: R package. The activities of 13 immune-related pathways was evaluated in the same way [**2**]  Additional file 2: Table S2. The annotation of 16 immune cells and 13 functions in ssGSEA
Genes (9): ANXA1, CXCL12, FCRL5, HLA-DOB, ICOSLG, IL12B, NFE2L3, TNFRSF8, TNFSF9

Column: 12935_2021_2319_MOESM2_ESM.xls-Table_S2-Unnamed_12
Caption: R package. The activities of 13 immune-related pathways was evaluated in the same way [**2**]  Additional file 2: Table S2. The annotation of 16 immune cells and 13 functions in ssGSEA
Genes (8): CXCL10, HLA-DRB1, IRF1, KIR3DL1, LIMA1, SIRPG, TLR2, TNFRSF9

Column: 12935_2021_2319_MOESM2_ESM.xls-Table_S2-Unnamed_13
Caption: R package. The activities of 13 immune-related pathways was evaluated in the same way [**2**]  Additional file 2: Table S2. The annotation of 16 immune cells and 13 functions in ssGSEA
Genes (8): BMPER, CD86, HFE, IL1R2, LPXN, PLA2G2D, PRF1, TNFSF14

Column: 12935_2021_2319_MOESM2_ESM.xls-Table_S2-Unnamed_14
Caption: R package. The activities of 13 immune-related pathways was evaluated in the same way [**2**]  Additional file 2: Table S2. The annotation of 16 immune cells and 13 functions in ssGSEA
Genes (7): BMP8A, HLA-B, ICOS, IL2RG, ITGA2, PDCD1, STAT1

Column: 12935_2021_2319_MOESM2_ESM.xls-Table_S2-Unnamed_15
Caption: R package. The activities of 13 immune-related pathways was evaluated in the same way [**2**]  Additional file 2: Table S2. The annotation of 16 immune cells and 13 functions in ssGSEA
Genes (7): CCL5, CXCL11, HLA-DRB5, HSDL2, LAIR1, MX1, TBX21

Column: 12935_2021_2319_MOESM2_ESM.xls-Table_S2-Unnamed_16
Caption: R package. The activities of 13 immune-related pathways was evaluated in the same way [**2**]  Additional file 2: Table S2. The annotation of 16 immune cells and 13 functions in ssGSEA
Genes (6): HLA-DOA, HMOX1, HTATIP2, IL21R, LCK, TNFRSF8

Column: 12935_2021_2319_MOESM2_ESM.xls-Table_S2-Unnamed_17
Caption: R package. The activities of 13 immune-related pathways was evaluated in the same way [**2**]  Additional file 2: Table S2. The annotation of 16 immune cells and 13 functions in ssGSEA
Genes (6): CD276, FKBP1A, HLA-DPB1, IL17B, TNFSF15, TRAF3IP3

Column: 12935_2021_2319_MOESM2_ESM.xls-Table_S2-Unnamed_18
Caption: R package. The activities of 13 immune-related pathways was evaluated in the same way [**2**]  Additional file 2: Table S2. The annotation of 16 immune cells and 13 functions in ssGSEA
Genes (6): CD86, HLA-DRA, TIGIT, TIRAP, TNFRSF14, TNFRSF9

Column: 12935_2021_2319_MOESM2_ESM.xls-Table_S2-Unnamed_19
Caption: R package. The activities of 13 immune-related pathways was evaluated in the same way [**2**]  Additional file 2: Table S2. The annotation of 16 immune cells and 13 functions in ssGSEA
Genes (5): CCR8, IDO2, IL33, ILF2, MAL

Column: 12935_2021_2319_MOESM2_ESM.xls-Table_S2-Unnamed_20
Caption: R package. The activities of 13 immune-related pathways was evaluated in the same way [**2**]  Additional file 2: Table S2. The annotation of 16 immune cells and 13 functions in ssGSEA
Genes (5): CD276, CX3CR1, LILRB1, LTA, PTGES

Column: 12935_2021_2319_MOESM2_ESM.xls-Table_S2-Unnamed_21
Caption: R package. The activities of 13 immune-related pathways was evaluated in the same way [**2**]  Additional file 2: Table S2. The annotation of 16 immune cells and 13 functions in ssGSEA
Genes (6): CCR8, CD40, DOK2, HLA-F, SLC35F2, TNFRSF12A

Column: 12935_2021_2319_MOESM2_ESM.xls-Table_S2-Unnamed_22
Caption: R package. The activities of 13 immune-related pathways was evaluated in the same way [**2**]  Additional file 2: Table S2. The annotation of 16 immune cells and 13 functions in ssGSEA
Genes (6): CD6, HLA-G, IL21R, SCARB1, TNFRSF4, TNFSF12

Column: 12935_2021_2319_MOESM2_ESM.xls-Table_S2-Unnamed_23
Caption: R package. The activities of 13 immune-related pathways was evaluated in the same way [**2**]  Additional file 2: Table S2. The annotation of 16 immune cells and 13 functions in ssGSEA
Genes (6): AHCYL1, CD14, CSF3, HLA-DMB, PAG1, TNFSF14

Column: 12935_2021_2319_MOESM2_ESM.xls-Table_S2-Unnamed_24
Caption: R package. The activities of 13 immune-related pathways was evaluated in the same way [**2**]  Additional file 2: Table S2. The annotation of 16 immune cells and 13 functions in ssGSEA
Genes (6): BLNK, HHLA2, HLA-DPA1, LAX1, SOCS2, TNFSF4

Column: 12935_2021_2319_MOESM2_ESM.xls-Table_S2-Unnamed_25
Caption: R package. The activities of 13 immune-related pathways was evaluated in the same way [**2**]  Additional file 2: Table S2. The annotation of 16 immune cells and 13 functions in ssGSEA
Genes (5): BMP3, CD244, ETV7, IFIT3, PLEK

Column: 12935_2021_2319_MOESM2_ESM.xls-Table_S2-Unnamed_26
Caption: R package. The activities of 13 immune-related pathways was evaluated in the same way [**2**]  Additional file 2: Table S2. The annotation of 16 immune cells and 13 functions in ssGSEA
Genes (5): BCL2L1, CD274, CX3CL1, PIK3CD, RETNLB

Column: 12935_2021_2319_MOESM2_ESM.xls-Table_S2-Unnamed_27
Caption: R package. The activities of 13 immune-related pathways was evaluated in the same way [**2**]  Additional file 2: Table S2. The annotation of 16 immune cells and 13 functions in ssGSEA
Genes (5): BMP5, HAVCR2, IFIT2, RRAGB, SLAMF1

Column: 12935_2021_2319_MOESM2_ESM.xls-Table_S2-Unnamed_28
Caption: R package. The activities of 13 immune-related pathways was evaluated in the same way [**2**]  Additional file 2: Table S2. The annotation of 16 immune cells and 13 functions in ssGSEA
Genes (5): ACSL4, CD27, CXCR2, ISG15, XCL1

Column: 12935_2021_2319_MOESM2_ESM.xls-Table_S2-Unnamed_29
Caption: R package. The activities of 13 immune-related pathways was evaluated in the same way [**2**]  Additional file 2: Table S2. The annotation of 16 immune cells and 13 functions in ssGSEA
Genes (5): BTLA, CHRNA6, GPR171, OAS2, TNFRSF10D

Column: 12935_2021_2319_MOESM2_ESM.xls-Table_S2-Unnamed_30
Caption: R package. The activities of 13 immune-related pathways was evaluated in the same way [**2**]  Additional file 2: Table S2. The annotation of 16 immune cells and 13 functions in ssGSEA
Genes (5): BATF, BMP2, LGALS9, REL, XCL2

Column: 12935_2021_2319_MOESM2_ESM.xls-Table_S2-Unnamed_31
Caption: R package. The activities of 13 immune-related pathways was evaluated in the same way [**2**]  Additional file 2: Table S2. The annotation of 16 immune cells and 13 functions in ssGSEA
Genes (5): CXCL14, LAX1, OAS3, TBX21, TMIGD2

Column: 12935_2021_2319_MOESM2_ESM.xls-Table_S2-Unnamed_32
Caption: R package. The activities of 13 immune-related pathways was evaluated in the same way [**2**]  Additional file 2: Table S2. The annotation of 16 immune cells and 13 functions in ssGSEA
Genes (5): ADPRH, CCL28, CD2, CD28, CD44

Column: 12935_2021_2319_MOESM2_ESM.xls-Table_S2-Unnamed_33
Caption: R package. The activities of 13 immune-related pathways was evaluated in the same way [**2**]  Additional file 2: Table S2. The annotation of 16 immune cells and 13 functions in ssGSEA
Genes (5): CD48, CD53, CXCL3, PPARG, TNFRSF4

Column: 12935_2021_2319_MOESM2_ESM.xls-Table_S2-Unnamed_34
Caption: R package. The activities of 13 immune-related pathways was evaluated in the same way [**2**]  Additional file 2: Table S2. The annotation of 16 immune cells and 13 functions in ssGSEA
Genes (5): ANKRD10, BMP6, BST2, KLHL6, TNFRSF25

Column: 12935_2021_2319_MOESM2_ESM.xls-Table_S2-Unnamed_35
Caption: R package. The activities of 13 immune-related pathways was evaluated in the same way [**2**]  Additional file 2: Table S2. The annotation of 16 immune cells and 13 functions in ssGSEA
Genes (5): CCL21, CD274, CD40LG, OAS1, SLAMF6

Column: 12935_2021_2319_MOESM2_ESM.xls-Table_S2-Unnamed_36
Caption: R package. The activities of 13 immune-related pathways was evaluated in the same way [**2**]  Additional file 2: Table S2. The annotation of 16 immune cells and 13 functions in ssGSEA
Genes (5): ADORA2A, CASP1, CD40, CXCL9, NOX1

Column: 12935_2021_2319_MOESM2_ESM.xls-Table_S2-Unnamed_37
Caption: R package. The activities of 13 immune-related pathways was evaluated in the same way [**2**]  Additional file 2: Table S2. The annotation of 16 immune cells and 13 functions in ssGSEA
Genes (5): CCL23, LY75, PLA2G2A, SIT1, VTCN1

Column: 12935_2021_2319_MOESM2_ESM.xls-Table_S2-Unnamed_38
Caption: R package. The activities of 13 immune-related pathways was evaluated in the same way [**2**]  Additional file 2: Table S2. The annotation of 16 immune cells and 13 functions in ssGSEA
Genes (5): CD160, IFIT1, IL6, NPTN, TNFRSF4

Column: 12935_2021_2319_MOESM2_ESM.xls-Table_S2-Unnamed_39
Caption: R package. The activities of 13 immune-related pathways was evaluated in the same way [**2**]  Additional file 2: Table S2. The annotation of 16 immune cells and 13 functions in ssGSEA
Genes (5): CD44, CD79A, IFITM3, SSTR3, TNFRSF18

Column: 12935_2021_2319_MOESM2_ESM.xls-Table_S2-Unnamed_40
Caption: R package. The activities of 13 immune-related pathways was evaluated in the same way [**2**]  Additional file 2: Table S2. The annotation of 16 immune cells and 13 functions in ssGSEA
Genes (5): CD247, GRSF1, IL17RD, IL1RN, TNFSF18

Column: 12935_2021_2319_MOESM9_ESM.xlsx-Results2-Unnamed_4
Caption: results required more validation in future by a larger scale clinical samples (Additional file **9**)  Additional file 9: Table S9. qPCR primary data
Genes (11): ACTB, ADARB1, AFF3, BARD1, BRCA1, CSDC2, CSTF2, CTIF, DARS2, DNMT3B, POLR1G
